Gene lists read by software from the paper's tables and supplementary files (Rummagene). Names were converted to human gene symbols, whatever the organism studied; row order is not kept.

Genes (2124): SIRT2, GNAZ, ZNF706, RABAC1, LPP, RPS21, DPYD, BNIP3L, GTF2A2, POLR2E, PTBP3, ECM1, SH2D1A, VPS39, CWC25, SNX29, TPM2, AAMP, TMBIM6, CUL4A, RPL24, IGF1R, AZIN1, ZRSR2, DMTF1, CCDC88A, NDUFAF3, GOLGA4, RTF1, RPS3, SPG11, RALY, TRIM13, DHX36, MFF, PKIA, RPS13, CALM2, GNL3L, CNBP, RHEB, ATP9A, ATP5MJ, SMC1A, LRP10, CEP95, MYO1G, MCM6, ARL15, ACTR10, EIF3A, TIA1, SELP, MITF, ALDOA, THRAP3, RBM25, ARMCX3, TOLLIP, IFNGR1, SAFB2, ATG13, DGCR2, C12orf76, RPS20, OGT, TRAPPC3L, CD151, ATP5IF1, NAPG, KLRB1, SRSF5, CPED1, TMEM50B, TGOLN2, MFAP3L, TSPAN18, MAP1B, PF4, ITGAL, PGM2L1, CMPK1, PLEKHA8, RSU1, RPL30, HYAL3, PCSK7, ZER1, PRELID2, TUBGCP4, DENND1C, CST3, RUFY1, SFPQ, BAZ2A, METTL5, FHL2, TMCO1, SERPINB1, RAB5B, INPP5D, SCFD2, CUX1, MCEMP1, EEF1A1, NPRL2, CDC37, ATE1, EIF3F, GLOD4, NGDN, FRMD4B, LTN1, MRPS21, VWF, EPOR, LYST, SYNCRIP, LYRM1, LSM6, ASAH1, SH3TC2, FBL, VAMP3, JMJD1C, ERAP2, VAMP7, RAB11A, CD9, CREBBP, RPL7A, MPHOSPH8, FAM177A1, TATDN3, NKAP, CASP4, IL27RA, VDR, RPS14, TLR5, HACD4, SOD2, MPZL3, CAP1, TCIRG1, SPIDR, RHOC, RPS16, RPL22, MBNL1, ATP5PO, NDUFA1, NBPF10, NDUFS3, ETFA, VPS28, PPWD1, SNAP23, AFAP1L2, PRKCB, ARB2A, TWSG1, RAB13, MYL12B, VAMP4, LGALS8, VPS13C, SCAPER, YLPM1, OSTF1, TADA3, UBE2N, SNRPG, PCIF1, EPB41, HINT1, PARP1, CAPN1, INPP5B, AGO2, C6orf62, UBLCP1, REEP3, WASF1, QTMAN, CWF19L2, AP1B1, AP1M2, SNRPD2, G6PD, ABHD5, UGP2, BROX, EIF3E, PSTPIP2, FHL1, ORAI2, RAB6B, CHMP5, GPR108, ME1, MPIG6B, MOB2, KIN, CSRP1, TLE5, HSD17B10, MPL, FNBP1L, PLOD2, COX7C, FAH, PTDSS2, PSMB10, AGGF1, DNAJB11, S100A4, PRUNE1, RB1CC1, PKHD1L1, NPC2, EIF3L, ESYT1, SPINT2, CHD6, RHBDD1, XRN2, UNC45A, FCHSD2, ATP6V0D1, MORF4L1, TOP2B, CETP, NAP1L1, PLAC8, PDE3A, ARHGAP18, RBM26, PPP1R10, TBC1D23, CEP20, MKNK1, GLRX, DENND4C, KHDRBS1, TBCA, YIF1B, METTL22, DMAC2L, MPHOSPH10, ADAM9, UFD1, TGS1, COQ4, HBQ1, TALDO1, B2M, INPP4B, VPS13B, MPC2, BUD23, MYL9, FUBP1, LRP1, PRMT2, CRBN, ST6GAL1, HDAC3, CDKN1A, PLTP, RPLP0, SLC4A1AP, GPR137, IPO11, HMG20B, NT5M, UQCRH, DPCD, SNCA, DLST, STK17B, DDX18, PFKP, EHD3, SAXO6, HSPD1, CXCL5, LDLRAP1, POMP, TNFSF10, HNRNPA3, DSE, SNRPB, DMAP1, ALOX12, C5orf22, ATP6V1B2, MRPL24, ABRACL, EFHC2, IST1, FRYL, SLC40A1, ARGLU1, WDR70, CTSS, ADAT1, ARID4A, RPL21, CEP85L, MFSD1, ZCCHC17, SLA2, STON2, NCOA4, PF4V1, PDCD5, ARLN, PSMB8, NLK, L3MBTL1, RBM8A, MT2A, SMARCC2, COTL1, STARD3NL, RSL24D1, ODF2L, WIPI1, UBC, SEC11C, DDX17, TBCB, SELL, BMP6, BIRC6, PANX1, DYNC1H1, HIPK2, CLK1, SF3A1, RIT1, CD53, PBXIP1, UQCRC2, HCFC1R1, YWHAZ, TSPAN2, RGS9, COPA, U2SURP, TCEAL9, RYR2, RNPS1, CA13, CORO1A, LOXHD1, ZNF638, ATL1, NUTF2, RPS19BP1, TANGO2, PSMA4, ACAP1, MRPL39, SCGB1C1, SNX14, TOMM20, ATRX, BEX4, ARL6IP5, SLC6A4, NRBP1, TSC22D1, RACK1, MYL6, MAPK10, SLC35D2, LARP4, PCNP, MLC1, VCF2, HSD17B12, PPIG, PRKAA1, LARP7, MEAF6, NENF, BABAM2, BRIX1, TRPM7, RPS19, AK3, ETV6, DAPP1, PPP1CB, ITGA2B, LAMP2, DNM3, SERPINB6, ARPC5, ANKRD36C, TRAM1, CD99, WDR13, RPL7, NINJ1, TAF1D, SNRPD3, NDUFAB1, DYNLRB1, PPDPF, XK, CYBA, RDH11, ORAI1, CFP, ASAP2, RAB3IP, TUBA1B, CRELD1, RPS25, IFITM3, GSTM3, PPBP, TPM1, HM13, HNRNPA1, NMRK1, STAB1, MORC1, TAGAP, PEF1, RPS15, P2RX1, JAM3, TEX2, ACTN1, PCF11, NOP56, PARP8, GCKR, ARPC1A, NDFIP1, UBE2L6, OXNAD1, LMNA, FXR1, MRS2, CAMTA1, ANAPC11, ENO2, SRRM2, GAS2L1, SRSF11, FAM133B, YPEL5, ITGA4, OCIAD2, COXFA4, PITPNM2, CD47, FCER2, USP8, PCMT1, KIDINS220, VCP, PRP4K, NRGN, CAMP, LTV1, CTNS, HLA-DRB1, UBE2C, HPSE, CD63, PIGK, RPL38, RPS5, PLXNA2, CCNL2, EIF3B, CASP2, ZEB2, ASB8, TES, UTRN, HSDL1, ATP6V1E1, SLC22A23, RBM6, RPL12, NCOA7, NADSYN1, HIGD1A, ANGPT1, MTIF2, PRDX5, TNPO1, GTPBP4, HSPA8, UBA7, FCGR2A, CRYM, GGTA1, MICU1, SRP72, CENPU, CREM, CLCN3, AP3S1, GTF3C6, FECH, EEA1, RAD23A, TRIQK, YIPF3, DDX39A, GSAP, ARG2, SNRPB2, ANP32E, MAPK14, MCF2L, ATP6AP1, FMO5, CYFIP1, OSBP2, CXXC1, SAFB, CCDC18, LEPROT, CRAT, RPS3A, TTLL7, FABP4, ATP6AP2, FMC1-LUC7L2, EFTUD2, DOK2, STK40, ZFC3H1, STT3B, EIF2B5, FRG1, PRKAR1B, SVBP, FLOT1, RPL3, EMD, GK, KLRD1, PDLIM5, PCSK6, SYNRG, ARSA, TMED4, CD79A, UBL5, PDE5A, PSMD2, MCTP1, UIMC1, ENO1, NAGK, EIF3K, CWC27, N4BP2L2, ATP8A1, GLYR1, ARL2, SIAE, SPTB, TPST2, AIG1, PRKAR1A, ADD3, PIP4P2, CCDC174, ILF2, CALM3, DHCR7, LCN2, FOXP1, SLC10A3, PTCD3, POLR2G, UXS1, PRKDC, SMAD2, PPIA, MSANTD3, HSP90AB1, IGSF6, MTMR12, EXOSC8, P2RY12, LY86, NFIB, SSR2, TMEM50A, M1AP, RNF5, ADIPOR1, NUDT4, ARHGAP21, ACOT7, ARMCX6, DDX5, WBP2, LRRFIP2, ENTPD5, PPP1R14A, GNB5, IRF1, TOM1L2, AKR7A2, BBLN, RAC1, TOMM22, VAPA, ABCC5, HNRNPM, BTAF1, ZNF778, RGS18, PLAAT4, MAP4K5, RPL19, RPS9, EGF, RFC1, CTDSPL, VDAC2, DCTN2, GOSR1, MIF4GD, VIM, PTTG1IP, SERF2, EMC7, GNG8, MSN, NLRX1, TM2D2, FUT8, DCAKD, TKFC, IFI16, GGNBP2, DDX50, GNL3, TBXAS1, EIF4B, SNX6, EIF4G3, RPS12, DYNLL1, RPL35, TNFSF4, HLA-E, PAK1IP1, PMPCB, ATP6V1A, RAB8A, NDST1, IRAG1, CD164, GSN, HSBP1, RPL13A, SGMS1, RPL6, ATP5MC2, CAPZA2, THOC2, CCR7, NIPBL, HDGF, MDN1, PACSIN2, COPS3, DAP3, PTMA, RPL27, GIMAP4, ZFAND3, RPS29, CLIC1, MAN1A2, PRPF40A, LTAP1, BBX, PFKL, PLEKHB2, R3HCC1, MCUR1, SMARCB1, REXO2, ITSN2, BPI, ITGB5, AP2M1, LPXN, STXBP3, BECN1, OTUD5, ELOVL7, SSB, TMEM91, SRSF2, KDM5A, NFE2, MRPL20, RAB4A, GRB14, PDCD10, ZNF367, RPL32, TTC7B, RPF1, DNTTIP2, RHCE, SFT2D1, RAB37, GNAO1, ST7, MAGED2, SLC18A2, BEST3, CCNG1, RPLP2, PTK2, PLA2G12A, MYOM1, PDIA3, ACTB, NTAN1, TMEM164, UBE2D3, STAT4, NOLC1, AMFR, NLRP1, DAP, F8, RBM18, NID1, LGALS12, NELFCD, GIMAP7, WDR26, ST3GAL3, TMX1, LIPA, TARS3, DEFA3, CD4, CMBL, TAGLN2, SAP30BP, RPL35A, FBXW5, ITFG1, RNH1, DOCK8, AKAP19, LDHB, SLC38A1, GPBP1L1, RPL29, POLR2B, RPL9, HLA-DRB5, F2R, CAV2, TBC1D15, PDLIM1, H2BC11, OXA1L, TXK, RPS6, SLIRP, MAP4K2, GNG11, MBP, CCDC92, RPL10, BIN1, MAP3K8, FTSJ3, BCAP31, MATR3, MEA1, KCTD20, PSMB1, TSC22D3, TRMT112, PTCRA, G6PC3, DGKA, PFKM, RP2, CCNL1, PNP, FAM162A, KMT2E, ELP2, BBOF1, NKG7, LEPR, APBB1IP, ATP2C1, RPL8, CARD16, UNC13D, C21orf58, G3BP2, IL1R2, IFI27L1, TBC1D13, LIG1, IFI27, BTF3, BTN3A2, SMARCAD1, CDK5RAP2, CCDC69, C20orf96, PFDN5, ANKRD11, BLTP1, HBD, AKIP1, FARS2, RPN2, HLA-DPA1, CCS, GCC2, BIRC3, PA2G4, RSL1D1, PUM3, COX5B, MINDY1, NPL, PSAP, IRAG2, ATP6V1F, ZDHHC12, VPS41, ACIN1, CTTN, IKBKG, LSMEM1, OSTC, ABHD4, TMEM140, ACTG1, MKRN1, BCAP29, EGFL7, AP1S2, MICAL1, DIAPH2, RABEP1, DBNL, RTN3, DHX29, PLXNB3, NAPB, SRGN, SH3BGRL, AIP, NBR1, ABCF1, ARMC8, PYGB, RAB29, RPSA, BTK, RNF14, GNLY, GPD2, TRIM28, PABIR2, PCGF5, DBI, NCOA3, DPYSL2, VPS8, NDUFB2, ELMO1, ANO2, UBXN2A, ARPC2, DENND2D, NDUFB11, TNRC6B, RGS6, SPTAN1, GOLT1B, GRK2, ATP5MG, NOL4L, SEC23A, BST2, BLOC1S6, DUSP6, RAB5A, KIFAP3, UBE2K, CMC1, PSIP1, APLP2, SUGT1, ARHGAP30, MOB1B, VTI1B, G3BP1, SEC14L1, ANTXR2, MAP2K3, MCUB, DGKG, CD55, PAPSS1, IQGAP2, SREK1, RPL10A, NT5C2, SZRD1, EPS15, H2BC12, FKBP2, GAPDH, TBPL1, RNF11, NIFK, HCST, WIPF1, SHPRH, CGGBP1, FCER1G, HSP90B1, ARPP19, NAPA, EPRS1, CARD8, IL6ST, KRI1, WDR44, GSTM4, CRKL, GLIPR1, GP1BA, FADS2, ANAPC5, TIMP1, CD48, CDC5L, TM6SF1, TMEM63A, CHD1L, SAMD3, SLC50A1, MFSD2B, USP3, HSPA5, CCDC66, CELF2, CPVL, SEMA4D, ZRANB2, N4BP2L1, GNG2, CCNDBP1, CAPZA1, KPNA1, SECISBP2, TPP2, ZNF438, FLNA, TOMM7, CALCOCO1, CTSD, DGKD, CDIP1, VPS37A, CLIC4, RPP30, ARAF, MAPRE2, RPL36, TPR, PTP4A2, SACM1L, RBX1, CMTM5, RBM5, STRAP, MAP1LC3B, SMC6, CNTRL, TCTA, XPNPEP1, EIF3G, UBXN11, TUBB4B, SORD, NCKAP1, TGFB1I1, MBNL3, PYGL, DUT, GDE1, GP9, AOPEP, MTMR2, RSPH1, FTL, ESAM, TMEM40, SMYD3, HAX1, MYO1F, YWHAQ, STX8, DDX1, FUNDC2, SMG1, RRAS, VWA5A, NSMCE1, CMIP, UBE2J1, RAB10, TRAPPC2, CD3E, CNIH4, MRPS18B, FYB1, ATP6V1G1, KCNMB1, VPS26C, CDC14B, TPM3, HSH2D, CDC40, CWC22, CYTIP, CD3G, NCK2, LRPAP1, MRPS35, CERS2, ACER3, TMBIM1, RPS24, COPZ1, GNB1, WDFY4, ATP2B1, TRAK2, BRD8, PRMT1, FERMT3, HDLBP, CEP295, CYTH1, NKTR, GOLGA7, LCK, SKAP2, DYNLT3, FTH1, RNASET2, DMTN, UPF3B, CDC42, BRCC3, RPL34, DPY30, C11orf21, BCAS2, PNISR, PBLD, ZNF106, PCM1, PKM, NUCLEOLIN, UBE2H, PKN1, RPLP1, TMEM45A, HK1, SDCBP, MCM2, HVCN1, SMOX, GMFG, HBE1, RMC1, UBL4A, ERP29, CD44, RAB1B, GIGYF2, PIP5K1C, ADI1, RNF6, BEX3, COL6A3, SDAD1, LPCAT3, TUFM, RPL5, DNAJC19, SYNE2, MLH3, BOD1L1, BSDC1, TDP2, SNRNP200, CLCN4, SVIP, GP6, TXN, EEF1B2, FMNL1, TSPYL2, VAPB, RPS27, HLA-A, CDC16, CNOT7, CAMTA2, EGLN3, LIPH, DNAJC13, DAZAP2, THOC1, TFPI, NXT2, DIAPH1, PTPA, OR2B6, RASSF4, GON4L, GPX4, PIM2, HPS1, TTC39B, STX1A, ITK, MYL12A, FSTL1, GZMB, EIF3D, PFN1, CFAP161, SAT1, TMEM11, MDM4, EML4, RANBP2, PCTP, NACA, AKIRIN2, KIF3C, MPP1, ARF1, TEX264, EZR, CFL1, LEPROTL1, NKIRAS2, TLN1, TMSB10, BRK1, USP33, TMEM167A, RAP1GDS1, NDUFB4, CNST, RHOA, PPIF, ARNT, NIPSNAP3B, CD226, RPL37, CLN8, SUPT16H, DNAJC15, ACYP2, GPD1L, TNS3, CD300A, EIF4E, NMNAT3, GNA15, SLC39A8, RALGPS2, EIF1B, THBS1, TTN, NUDT21, USP10, STMP1, MKLN1, R3HDM4, ADD1, CAPNS1, SAMD14, TPGS2, UCP2, NEK4, MYH9, SPDYC, DRC7, UTP4, SLC35E1, NOSIP, ACTL6A, TMEM258, CD82, PIBF1, RPL37A, VAMP8, MADD, SNRPF, RBL2, EIF5, VNN1, AP1G2, TNKS2, ATP5F1D, ALG5, STAU2, ATL3, KIAA0586, ALDH9A1, MAVS, NIPSNAP3A, MTHFD2, LEF1, SH2D3C, DCUN1D1, ITGB1, GDI1, SORL1, KTN1, NUCB1, FNBP4, KATNB1, PGRMC1, SMC5, HNRNPK, CAPN2, CMC2, HLA-DPB1, PLAAT1, SLC38A12, SERPINI1, PTGS1, DDX56, EIF2AK1, SSX2IP, APP, SRRM1, XPC, PRPF3, KLRF1, CDH6, ATF4, INF2, ARPC4, BLTP3A, PPIB, INSIG1, PDGFC, LYAR, LIMD2, RPL14, LGALS2, ZC3H15, SNRPD1, UQCRB, CD59, ICAM3, DENND6B, ASH1L, PPP1R18, GLG1, CETN2, DBN1, EIF5B, FYTTD1, TAX1BP1, CASP8, CLMN, STOM, MED12L, TUBB1, CLEC1B, CD96, MOB1A, LTBP1, NDUFS4, SLF2, RGS10, SPOCD1, SCN1B, GRHPR, CDKL1, NAA38, RPS18, ARAP2, TMEM185A, DHRS3, CUL3, GNAQ, CCT7, DPY19L1, NCOR1, CPNE5, HTT, CYB5R4, DDX46, NRDC, AUP1, CALU, CA1, ANKRD17, ATG16L2, GAB1, NXF1, LEO1, UBASH3B, C12orf75, GUK1, SMPD1, SP2, ST3GAL1, HDDC2, PADI4, IK, ARF5, AATF, UPF3A, SH3BGRL3, GABARAPL2, RSRP1, SF3B1, CCT4, YWHAH, ATOX1, CDC42SE2, SELENOH, PDE2A, IFI27L2, RNF20, PTPN6, CYP20A1, MAP4K1, EIF4G2, PRTFDC1, GATA1, SKIC8, GRTP1, KIAA0513, FXYD3, IFRD1, TRIP12, EXOSC4, YWHAE, PTPRC, NAE1, SKP1, TPCN1, TMSB15A, ACCSL, CAPN11, CDC42BPA, SELENOW, CR1L, SPARC, GZMA, PRPF38B, MINK1, ITM2B, ZAP70, KIAA1191, RTN2, COMMD7, TSPAN13, SMYD2, SNRNP27, USP39, TRAF3IP3, ANKRD36B, EIF1, ARHGAP6, SSBP1, CORO1C, ANK1, TPM4, PTPRA, EEF2, USP12, TM4SF1, ADSL, CXCL16, RAP1B, STX7, KMT2A, ABI2, GFI1B, SH3GLB1, ATM, ANAPC4, NDUFS5, TRAT1, ACP1, RAB27B, C1orf198, CCND3, ZNF185, ABCC4, MMP1, AGBL5, PPM1N, LGALSL, VSIR, GET3, IL2RG, MRPS5, RPS27A, CDC42SE1, CALM1, TUBB, IFITM2, NOL8, ANXA1, SQSTM1, GCA, DUSP22, TRUB2, MBOAT2, FOXJ2, TVP23B, PYHIN1, TERF2IP, ATP5MC1, PSMB3, MAPK1IP1L, PPP1R2, ACSBG1, RAB11B, CHMP6, TTC3, SYNJ2, SYNE1, NBPF3, PTPN12, SMIM30, GASK1A, ARID3B, DUSP3, CHRNA2, CASP6, DCXR, RO60, WFDC1, MARCHF6, HTATIP2, SRI, CCL5, ZDHHC4, NPRL3, DSTN, SNRPA1, FRMD3, BAP1, LGALS3BP, COX17, LUC7L, BAD, PSTPIP1, UBR5, NOP53, SNX3, HLA-DMA, HERPUD1, ELOB, RBBP4, LY6G6F, MFAP1, PTPN18, HSPB1, F13A1, RPL11, PEAR1, TRAPPC9, ATP2A3, ICAM2, LAMTOR1, EZH1, ATP5PF, UBXN1, SMS, SLC44A2, IGFBP2, CNPY3, RASA3, ETFRF1, MLLT3, NSA2, LTF, SERPINB9, ACRBP, EMC3, UBE2A, SNN, PRKD2, IMP4, LSM5, NIPAL3, MXI1, PQBP1, LIMS1, ISCU, SDHA, SCYL2, CNOT8, KCNK6, BIN2, MS4A1, DRC8, CDKN2D, PROS1, RPL15, CGRRF1, IDH3B, RCOR3, PARD3, RABGAP1L, RPS26, MTURN, CLU, CALD1, GNAS, ACCS, PDLIM7, EPSTI1, NDUFB3, AP3D1, PRPF6, SUMO3, INTS11, SCOC, ARHGAP15, HMGB1, CYB5D2, PHKB, ARRB1, STK24, RPS7, FAM107B, GLUL, NDRG3, FBXO7, POC1B, NUP88, REST, PHB1, BRD7, THYN1, MBD5, MMRN1, RPS11, MRPS15, SYF2, LRBA, EP300, USP25, NAMPT, ARMC3, TIAL1, DDX10, SSR4, ARPC1B, ATG9A, CDK2AP1, SP140L, SRSF6, SLC37A1, DOCK10, PTPRF, TTC17, TPT1, TTC33, ATP6V0E1, NME4, TPP1, ID2, STXBP2, HOMER2, CEP290, PTPN4, HIBCH, SNRPE, COMMD6, VEPH1, UBB, TXNL4B, FKBP8, COX5A, COX6B1, PRKACB, LSP1, PCNT, PHF3, USP16, HSPA9, RTF2, GRAP2, CCDC12, TMSB4X, GNG5, SNAP29, UBAP1, NEXN, SERPING1, EPS15L1, IL7R, CREG1, DNAJB6, MBD2, INPP5A, ZFAND5, LYPLAL1, UBE2L3, CCT3, DENND4A, EMG1, DDX27, MITD1, CCT6A, PLIN3, SRSF7, GMPS, OSTM1, CSNK1A1, GTPBP2, PGD, HADH, NAA50, AIDA, MFNG, ATP5F1A, TUT4, ZSWIM7, YIPF6, MAPRE1, FKBP1A, UBE2B, SRPK2, FUS, SUSD3, LRPPRC, PPP4R3A, CNN2, APRT, UBE3A, PLP2, CLEC2B, ACSS2, CAST, GPI, RHAG, CD3D, MTHFD2L, LANCL3, CD109, SERPINE1, HMGN3, AIMP1, NOP58, IDS, AFAP1, RHOBTB3, OST4, CFLAR, CYB5R3, DKC1, RIOK3, SUSD1, AP2S1, ANXA7, PCP2, CENPC, TUBG2, SMARCA4, PSMC6, HSPH1, HUWE1, CNOT2, TUBB6, CYC1, RBMX, PSME2, PLCB2, AKAP13, CD36, S100A8, LOXL3, DCTN4, SHOC2, SERINC3, CD79B, ZC3HAV1L, PPA1, SH3BGRL2, FKBP5, STAT3, CAVIN2, DNAJC1, KLHL6, MRPL22, MFN2, NUP214, PARVB, RPL18, CSDE1, HMOX2, ELK3, TPI1, TMEM230, TMEM219, FNBP1, TAOK3, SUMO2, POLR3GL, SHARPIN, AGO1, HDAC6, MGST3, MTRF1L, SWI5, GFM1, UBAC2, H3-3A, UBL7, VAV1, MPST, ZFAND2B, FAXDC2, BSG, CARD19, TENT5C, PNKD, PARK7, CD2, DENR, RPS23, CIB1, NSD3, ACTR1A, QSOX1, NID2, RPL23, CBX3, CYCS, EXOSC10, CHD2, CIAO2A, DDX21, LAPTM4B, ARHGAP9, LYPLA1, RAB31, CLEC2D, RALB, BUB3, NUMA1, TSPAN9, SNX1, CAPZB, SRPRA, MAST4, PTPN22, ARHGAP1, ZGLP1, CYB5R1, RPS28, JAML, VPS26A, AMT, ADCY3, ARL8B, RNF24, YTHDF2, SRP14, IVNS1ABP, MARCHF2, PLXDC2, POLR2F, PAK2, FLII, GADD45A, MLXIP, AQP10, LDAF1, CDS2, ACER2, GUCY1B1, H2AC6, SLC24A3, NUSAP1, SFXN3, ZNG1B, AMN1, TMEM179B, ATP11A, CHD8, NASP, MMD, BCLAF1, NCKIPSD, FAU, RPL13, CNN1, TCERG1, LMLN, LAMB2, CEP44, LRCH4, HBP1, MYEOV, BLNK, OAZ1, PPM1A, ABCC3, SMDT1, CTSW, TUBA4A, VIL1, SYTL4, NCOR2, LXN, BAZ2B, MTERF4, PTPRN, LARP1B, TSTD1, LAPTM5, C11orf58, SLC25A30, SUCLG1, MCU, HNRNPD, SPX, GLA, CLEC12A, PCYT1B, VCF1, RNPC3, KLHDC8B, CTSA, CCDC175, CPQ, ATR, RIGI, SYK, PLEKHO1, LMBRD1, PIP4K2A, CFAP36, NAXE, SON, DAB2, NDUFA6, SP140, MEPCE, TMEM204, TNFSF13B, IMPDH2, PABPC4, NPTN, ANKRD28, MYLK, TREML1, THOC6, CMTM3, ATP5F1E, DHX30, WDR1, CSTPP1, MIA3, UFL1, SMCHD1, SKAP1, NDUFA5, MAP2, VCL, JCHAIN, SIPA1, H3-3B, ENDOD1, STIM1, DCAF6, LSM1, ZFAND6, ATP5MK, PHTF2, KANSL3, P4HB, PRKAR2B, GPAA1, DNAJC4, PHIP, ISG20, COMT, JAK3, TRAF7, CTNNAL1, AGPAT1, YTHDC1, SPAG7, PSMD6, DNAJC10, GPR137B, UBE3B, ARF4, SF3B2, ANO6, KATNAL1, NQO2, LGMN, PIK3CB, TXNL1, NDUFV1, APOBEC3C, CENPT, CCNY, FAM32A, GSTM2, ANKRD44, DNAJC16, PHB2, MAOB, ARID4B, IL10RA, EMCN, NR1H2, CLPX, ARHGEF1, RNF115, TNXB, UBTF, RASA2, CASP8AP2, PRDX6, NAAA, ECE1, MTDH, PNN, LUC7L3, TOM1L1, ABLIM3, HNRNPU, RPS4X, GNA13, KLHL35, LAPTM4A, ISCA1, SMARCC1, SEC11A, HLA-DRA, CASP3, MAN2A2, MRPL37, TBC1D9B, NT5C3A, MTPN, SREK1IP1, WIPF2, SYNGR2, RFXANK, RPS15A, MBD4, FGFR1OP2, MGLL, PTPN2, PCMTD1, MYO1C, SCP2, RPL27A, EIF3M, FCGR3A, EIF3H, ERC1, AP2B1, MED16, IL32, RPS2, BCL2L1, PRPF39, RPL31, CCDC186, BEND2, TARDBP, LRP12, PDK2, RPL23A, RPL18A, ATP6V0A1, RPS8, ARHGEF12, RBM27, TST, PWP1, GTF2H5, MRPL21, CTNNA1, RPL28, TXNIP, TRAPPC4, MTFR1L, CWC15, NRAS, KLF6, ABTB1, RAN, U2AF1, ABLIM1, SERBP1, ASCC3, LCOR, LARS1, DNM1L, NDUFA12, ANXA6, RAB6A, KCTD10, FXYD5, SLC2A3, TMOD3, NNT, PLA2G4C, PKIG, HSP90AA1, ITM2A, PGK1, TUBB2A, ZNF346, MSRB3, SP110, CHD1, HNRNPDL, CD74, CDK5RAP3, RNF10, PUF60, CD84, GPSM3, BDP1, SLC6A6, TRAPPC1, STMN1, SP100, EEF1D, ANKRD36, NPEPPS, PAIP2, C12orf57, ARID5B, DEDD, ARHGAP26, GSTO1, ZYX, TMEM106C, ITGB2, VDAC3, PRSS50, CEP57L1, ZFAND1, RPL4, BCR, BRD4, RC3H2, UQCR10, SLC9A9, HOOK3, PRDX1, RHOF, TBC1D20, SSBP2, SRRT, GPX1, SLC25A6, RAD23B, PTGIR, ARHGDIB, FAR2, NPM1, ILF3, PARVG, NUP210, TRIM58, MCTS1, RBPMS2, STX4, C1orf162, MAP1A, DERA, CD69, MEIS1, RNF213, TEX9, RAB32, GMPR, CRYL1
Column: mmc3.xlsx-Table_S2-Unnamed_1

Paper: PMC4644263 (part 12 of 12)
